Paper: PMC12619922
Source: Rummagene, which extracts columns of genes from supplementary tables. Genes are given as human symbols even where the study used another organism, and not in the table's order.

Column: OSP4-11-e70100.nxml-TABLE_1-Gene
Genes (22): KSR2, LEP, DYRK1B, NCOA1, LEPR, FTO, INSR, MYT1L, MRAP2, SH2B1, BDNF, UCP3, ADCY3, ALMS1, POMC, TUB, NTRK2, MC4R, PCSK1, SIM1, MAGEL2, AGRP
